Gene lists read by software from the paper's tables and supplementary files (Rummagene). Names were converted to human gene symbols, whatever the organism studied; row order is not kept.

Genes (1101): A2M ABCB10 ABCC4 ABCE1 ACAT2 ACLY ACO1 ACOT7 ACP1 ACSL4 ACTA1 ACTA2 ACTB ACTBL2 ACTG1 ACTG2 ACTN1 ACTN4 ACTR1A ACTR1B ACTR2 ACTR3 ACTR3C ADAMTS14 ADD1 ADK ADSS2 AGFG1 AGT AHCY AHCYL2 AHNAK AHSG AIMP1 AIMP2 AK1 AK2 AKR1B1 AKR1C3 AKR7L ALB ALDH1A1 ALDH1L1 ALDOA ALPI ALPP ANKRD17 ANKRD22 ANO6 ANPEP ANXA1 ANXA11 ANXA13 ANXA2 ANXA3 ANXA4 ANXA5 ANXA6 ANXA7 ANXA8L1 ANXA9 AP1G1 AP1M2 AP2A1 AP2B1 AP2M1 APEX1 APOBEC3C APOBEC3F APOE APRT AQP1 ARCN1 ARF1 ARF3 ARF5 ARF6 ARFRP1 ARHGAP1 ARHGAP11A ARHGAP18 ARHGDIA ARL3 ARL6IP1 ARPC1B ARPC4 ARPC4-TTLL3 ARPC5 ARPC5L ARRDC1 ASAH1 ASS1 ATP1A1 ATP1B1 ATP1B3 ATP2B1 ATP5F1A ATP5F1B ATP6AP2 ATP6V0A1 ATP6V0D1 ATP6V0E2 ATP6V1B2 ATP6V1E2 ATP6V1G1 B2M BAIAP2L1 BASP1 BCAM BCAP31 BCAT1 BFAR BLVRA BLVRB BPNT1 BRI3BP BSG BST1 BTF3 BUB3 BZW1 BZW2 C3 C4B C4B_2 C5orf22 CA2 CAD CANX CAP1 CAPG CAPN1 CAPN2 CAPNS1 CAPZA1 CAPZA2 CAPZB CARNMT1 CAT CAV1 CAV2 CAVIN1 CAVIN3 CBR3 CC2D1B CCDC180 CCNB3 CCT2 CCT3 CCT4 CCT5 CCT6A CCT6B CCT7 CCT8 CD109 CD14 CD151 CD2 CD276 CD36 CD44 CD46 CD47 CD48 CD53 CD55 CD58 CD59 CD63 CD81 CD82 CD84 CD86 CD9 CDC42 CDC50A CDCP1 CDH17 CDK11A CEACAM1 CEACAM21 CEMIP2 CERS3 CFL1 CFL2 CHMP2A CHRNG CIB1 CIRBP CKB CLDN1 CLDN14 CLDN3 CLDN4 CLDN6 CLEC12B CLEC1A CLEC7A CLIC1 CLIC4 CLTA CLTB CLTC CMPK1 CNBP CNOT4 CNP COL17A1 COPA COPB1 COPE COPG1 COPS6 COPS7B CORO1A CORO1B COTL1 CPD CPEB3 CPM CPNE1 CPNE3 CRABP2 CRIP2 CRYAB CSN1S1 CSNK1A1L CSPG4 CSRP1 CST3 CSTB CTNNA1 CTPS1 CTSA CTSD CYBB CYFIP1 CYRIB CYSTM1 DAD1 DARS1 DAZAP1 DBI DCD DCXR DDB1 DDX17 DDX21 DDX3X DDX3Y DDX5 DERA DHX15 DHX9 DKC1 DMGDH DNAJA1 DNAJB2 DNAJC13 DNAJC5 DNASE1 DNASE1L1 DNASE1L2 DNASE1L3 DPP4 DPYSL2 DPYSL3 DSG1 DSP DSTN DYNC1H1 DYNLL1 DYNLL2 DYNLT1 EEF1A1 EEF1A2 EEF1B2 EEF1D EEF1G EEF2 EEF2K EFTUD2 EGFR EHD1 EHD2 EHD4 EIF2S1 EIF2S3 EIF3A EIF3B EIF3C EIF3CL EIF3E EIF3L EIF4A1 EIF4A3 EIF4E EIF5A EIF5A2 EIF5AL1 ELAPOR1 ELAVL1 EMC2 EMILIN2 ENO1 ENO2 ENO3 ENOX1 ENTPD3 EPCAM EPHA2 EPHB2 EPRS1 ERAS ERMAP ESD ESYT1 ETF1 EVA1A EZR F11R F5 FABP5 FARSA FARSB FASN FBLN1 FBP1 FBXO40 FDFT1 FDPS FERMT2 FERMT3 FETUB FHL1 FKBP4 FKBP7 FLG2 FLII FLNA FLOT2 FLVCR1 FMO2 FN1 FOLR2 FOXG1 FXR1 G6PD GALK1 GANAB GAPDH GARS1 GC GCN1 GDI1 GDI2 GFUS GGT1 GIPC1 GLIPR2 GLO1 GLRX3 GLTP GLUD2 GNA11 GNA14 GNAI2 GNAI3 GNAS GNB1 GNB2 GNG12 GOLGA7 GOLT1B GPC3 GPC4 GPC6 GPI GPRC5A GPRC5B GPT GRB2 GRM3 GSE1 GSN GSTO1 GSTP1 H1-1 H1-2 H1-4 H1-5 H2AB1 H2AB2 H2AB3 H2AC1 H2AC11 H2AC12 H2AC13 H2AC14 H2AC15 H2AC16 H2AC17 H2AC21 H2AC25 H2AC4 H2AC6 H2AC8 H2AX H2BC10 H2BC11 H2BC12 H2BC13 H2BC14 H2BC17 H2BC18 H2BC21 H2BC26 H2BC3 H2BC4 H2BC5 H2BC6 H2BC7 H2BC8 H2BC9 H3-3A H3-3B H3-5 H3C1 H3C10 H3C11 H3C12 H3C2 H3C3 H3C4 H3C6 H3C7 H3C8 H4C1 H4C11 H4C12 H4C13 H4C14 H4C15 H4C16 H4C2 H4C3 H4C4 H4C5 H4C6 H4C7 H4C8 H4C9 HABP2 HARS2 HBA1 HBA2 HBB HCLS1 HEBP1 HECW1 HINT1 HK3 HLA-A HLA-B HLA-C HLA-DPA1 HLA-DQB1 HLA-DQB2 HLA-DRA HLA-E HLA-F HLA-G HMGB1 HNRNPA0 HNRNPA1 HNRNPA1L2 HNRNPA2B1 HNRNPC HNRNPCL1 HNRNPD HNRNPDL HNRNPF HNRNPH1 HNRNPH3 HNRNPK HNRNPL HNRNPM HNRNPR HNRNPU HOOK1 HRAS HSP90AA1 HSP90AB1 HSP90B1 HSPA1A HSPA1B HSPA1L HSPA2 HSPA4 HSPA5 HSPA6 HSPA8 HSPA9 HSPB1 HSPD1 HSPG2 HTRA1 HYOU1 IARS1 ICAM1 IDH1 IFI44L IGF2BP1 IGSF8 IKBKG IMPA1 IMPDH2 IPO5 IQGAP1 ISG15 ISOC1 ITGA2 ITGA3 ITGA5 ITGAM ITGAV ITGAX ITGB1 ITGB2 ITGB3 ITGB4 ITIH2 ITIH4 ITPR3 JAM3 JUP KARS1 KIFC3 KPNA1 KPNA2 KPNA6 KPNB1 KPRP KRAS KRT1 KRT10 KRT17 KRT18 KRT19 KRT2 KRT7 KRT8 KRT9 LAMC1 LAMP1 LAP3 LARS1 LCK LCP1 LDHA LDHAL6A LDHAL6B LDHB LDHC LGALS1 LGALS3 LGALS9 LGALS9B LGALS9C LHFPL2 LLGL2 LMNA LMNB1 LPL LRP1 LSR LY6E LY75 LYZ MACC1 MACROH2A1 MAGOH MAP2K1 MARCKS MARCKSL1 MARS1 MAT2A MCEE MCM2 MCM3 MCM4 MCM5 MCM7 MDH1 MDH2 ME1 MEP1A MGAT1 MINDY2 MIOX MLF2 MMP14 MOB1B MOV10 MSN MTHFD1 MVB12A MVP MX1 MYADM MYADML2 MYH10 MYH4 MYH9 MYL12A MYL12B MYO1B MYO1C MYO1D MYO1F MYO1G MYO6 MYO9A MYOF NACA NACA2 NAGK NAP1L1 NAP1L4 NAPA NBPF1 NBPF11 NBPF12 NBPF15 NCAM1 NCKAP1 NCKAP1L NCSTN NDRG1 NEK11 NEXMIF NHERF1 NIBAN1 NIPSNAP3B NME1 NME1-NME2 NMT1 NPC1 NPEPPS NPM1 NPTN NQO1 NRAS NRP1 NT5E NUCLEOLIN NUDT21 NUDT5 NUP54 NUP85 NUP98 OR8D1 OSTF1 P4HB PAAF1 PABPC1 PABPC4 PABPN1 PACSIN2 PAFAH1B3 PAICS PARP1 PCBP1 PCBP2 PCDHGA7 PCMT1 PCNA PCNT PDCD6 PDCD6IP PDCD7 PDE3B PDIA3 PDIA4 PEBP1 PFKP PFN1 PFN2 PGAM1 PGAM4 PGD PGK1 PGLS PGM3 PHGDH PIN1 PIN4 PKM PKN1 PKN3 PLA2G7 PLCD1 PLCH2 PLD3 PLEC PLG PLP2 PLSCR1 PLSCR2 PLSCR4 PLSCR5 PLTP PLXNB2 PNP PODXL POLR2B POSTN POTEE POTEF POTEI POTEJ PPA1 PPIA PPIB PPP1CA PPP1CC PPP1R26 PPP1R7 PPP2R1A PPP2R2A PPP2R3B PRDX1 PRDX2 PRDX3 PRDX5 PRDX6 PREP PRKDC PRMT1 PRMT7 PRPF19 PRPF8 PRPS1 PSAT1 PSMA1 PSMA2 PSMA3 PSMA5 PSMA6 PSMA7 PSMA8 PSMB1 PSMB3 PSMB4 PSMB5 PSMB6 PSMC1 PSMC3 PSMC4 PSMD11 PSMD14 PSMD2 PSMD3 PSMD5 PSMD6 PSMD7 PSME1 PSME2 PSME3 PTBP1 PTGES3 PTGFRN PTGR1 PTPN6 PTPRC PTPRJ PURA PVR PYCR3 PYGL QARS1 QSOX1 RAB10 RAB11A RAB13 RAB18 RAB1A RAB1B RAB21 RAB25 RAB2B RAB31 RAB35 RAB3D RAB5A RAB5C RAB6C RAB7A RAB8A RAB8B RAC1 RAC2 RAC3 RACK1 RAD21L1 RALA RALB RALY RAN RAP1A RAP1B RAP2B RAP2C RARS1 RASSF3 RASSF8 RBM25 RBM3 RCC2 RCN2 RDX REEP6 RELN RHEB RHOA RHOG RIDA RNH1 RP1 RP2 RPL10A RPL12 RPL13 RPL13A RPL14 RPL17 RPL18 RPL18A RPL19 RPL22 RPL23 RPL23A RPL24 RPL27 RPL28 RPL3 RPL30 RPL31 RPL32 RPL35 RPL35A RPL38 RPL4 RPL5 RPL7A RPL7L1 RPL8 RPLP2 RPN1 RPS10 RPS12 RPS13 RPS14 RPS15 RPS16 RPS17 RPS18 RPS19 RPS2 RPS20 RPS24 RPS25 RPS27 RPS27A RPS4X RPS4Y1 RPS4Y2 RPS5 RPS6 RPS6KA3 RPS7 RPS8 RPS9 RPSA RRAS RRM1 RRM2 RTCA RTCB RTL8C RTN4 RUVBL1 RUVBL2 S100A10 S100A11 S100A4 S100A6 S100A7 S100A7A S100A8 SAA4 SAR1A SBDS SCN5A SCNN1G SCYL2 SDC1 SDC2 SDC4 SDCBP SDCBP2 SEC14L2 SEMA7A SEPTIN2 SEPTIN7 SEPTIN8 SEPTIN9 SERINC5 SERPINA1 SERPINA7 SERPINB1 SERPINB6 SERPINB8 SERPINC1 SERPINE1 SERPINF1 SERPINH1 SETD2 SFN SFPQ SGTA SH2B3 SH3BGRL3 SHMT1 SIGLEC1 SLC12A7 SLC16A1 SLC16A3 SLC1A1 SLC1A5 SLC22A7 SLC25A6 SLC29A1 SLC2A1 SLC2A3 SLC39A14 SLC3A2 SLC44A1 SLC44A2 SLC4A10 SLC4A4 SLC4A7 SLC5A6 SLC7A11 SLK SMIM1 SNAP23 SND1 SNRNP200 SNRPA SNRPD3 SNRPE SNUPN SNX5 SOD1 SPN SPTA1 SRM SRP14 SRP72 SRSF3 SRSF7 SSRP1 ST13 ST14 STAT1 STOM STRAP STRBP STXBP2 STXBP3 SULT1A1 SUMO1 SUMO2 SUMO4 SYNCRIP SYNGR1 SYNGR2 SYPL1 TAGLN2 TATDN1 TBCD TCP1 TEKT1 TEP1 TES TFRC TGM5 THBS1 TIAL1 TIMP2 TIMP3 TKT TLN1 TM4SF1 TMED10 TMED9 TMEM109 TMEM33 TMEM59 TMOD3 TNC TNFAIP3 TNFRSF19 TNFSF14 TNIP1 TNPO1 TNPO3 TOP2A TOP2B TPI1 TPM1 TPM2 TPM3 TPM4 TPSG1 TPT1 TRDMT1 TRIM26 TRPM8 TRPV4 TSG101 TSPAN14 TSPAN6 TSPAN9 TTLL10 TTLL12 TTN TUBA1A TUBA1B TUBA1C TUBA4A TUBA4B TUBB TUBB1 TUBB2A TUBB3 TUBB4A TUBB8 TUBB8B TUBG1 TWF1 TWF2 TXN TXNDC2 TXNDC8 TYMP UBA1 UBA52 UBB UBC UBE2N UBE2V1 UCHL1 UCHL3 UGDH UGP2 UPF1 UPP1 USP14 VAMP5 VAMP8 VARS1 VASP VAT1 VCL VCP VIM VPS26A VPS28 VPS29 VPS35 VRK2 VTN WARS1 WASHC5 WDR1 XPO5 XPOT XRCC5 YBX1 YKT6 YWHAB YWHAE YWHAG YWHAH YWHAQ YWHAZ ZC3HAV1 ZMYM4
Column: mmc5.xlsx-A_Virions_proteome-GENES

Genes (1101): A2M ABCB10 ABCC4 ABCE1 ACAT2 ACLY ACO1 ACOT7 ACP1 ACSL4 ACTA1 ACTA2 ACTB ACTBL2 ACTG1 ACTG2 ACTN1 ACTN4 ACTR1A ACTR1B ACTR2 ACTR3 ACTR3C ADAMTS14 ADD1 ADK ADSS2 AGFG1 AGT AHCY AHCYL2 AHNAK AHSG AIMP1 AIMP2 AK1 AK2 AKR1B1 AKR1C3 AKR7L ALB ALDH1A1 ALDH1L1 ALDOA ALPI ALPP ANKRD17 ANKRD22 ANO6 ANPEP ANXA1 ANXA11 ANXA13 ANXA2 ANXA3 ANXA4 ANXA5 ANXA6 ANXA7 ANXA8L1 ANXA9 AP1G1 AP1M2 AP2A1 AP2B1 AP2M1 APEX1 APOBEC3C APOBEC3F APOE APRT AQP1 ARCN1 ARF1 ARF3 ARF5 ARF6 ARFRP1 ARHGAP1 ARHGAP11A ARHGAP18 ARHGDIA ARL3 ARL6IP1 ARPC1B ARPC4 ARPC4-TTLL3 ARPC5 ARPC5L ARRDC1 ASAH1 ASS1 ATP1A1 ATP1B1 ATP1B3 ATP2B1 ATP5F1A ATP5F1B ATP6AP2 ATP6V0A1 ATP6V0D1 ATP6V0E2 ATP6V1B2 ATP6V1E2 ATP6V1G1 B2M BAIAP2L1 BASP1 BCAM BCAP31 BCAT1 BFAR BLVRA BLVRB BPNT1 BRI3BP BSG BST1 BTF3 BUB3 BZW1 BZW2 C3 C4B C4B_2 C5orf22 CA2 CAD CANX CAP1 CAPG CAPN1 CAPN2 CAPNS1 CAPZA1 CAPZA2 CAPZB CARNMT1 CAT CAV1 CAV2 CAVIN1 CAVIN3 CBR3 CC2D1B CCDC180 CCNB3 CCT2 CCT3 CCT4 CCT5 CCT6A CCT6B CCT7 CCT8 CD109 CD14 CD151 CD2 CD276 CD36 CD44 CD46 CD47 CD48 CD53 CD55 CD58 CD59 CD63 CD81 CD82 CD84 CD86 CD9 CDC42 CDC50A CDCP1 CDH17 CDK11A CEACAM1 CEACAM21 CEMIP2 CERS3 CFL1 CFL2 CHMP2A CHRNG CIB1 CIRBP CKB CLDN1 CLDN14 CLDN3 CLDN4 CLDN6 CLEC12B CLEC1A CLEC7A CLIC1 CLIC4 CLTA CLTB CLTC CMPK1 CNBP CNOT4 CNP COL17A1 COPA COPB1 COPE COPG1 COPS6 COPS7B CORO1A CORO1B COTL1 CPD CPEB3 CPM CPNE1 CPNE3 CRABP2 CRIP2 CRYAB CSN1S1 CSNK1A1L CSPG4 CSRP1 CST3 CSTB CTNNA1 CTPS1 CTSA CTSD CYBB CYFIP1 CYRIB CYSTM1 DAD1 DARS1 DAZAP1 DBI DCD DCXR DDB1 DDX17 DDX21 DDX3X DDX3Y DDX5 DERA DHX15 DHX9 DKC1 DMGDH DNAJA1 DNAJB2 DNAJC13 DNAJC5 DNASE1 DNASE1L1 DNASE1L2 DNASE1L3 DPP4 DPYSL2 DPYSL3 DSG1 DSP DSTN DYNC1H1 DYNLL1 DYNLL2 DYNLT1 EEF1A1 EEF1A2 EEF1B2 EEF1D EEF1G EEF2 EEF2K EFTUD2 EGFR EHD1 EHD2 EHD4 EIF2S1 EIF2S3 EIF3A EIF3B EIF3C EIF3CL EIF3E EIF3L EIF4A1 EIF4A3 EIF4E EIF5A EIF5A2 EIF5AL1 ELAPOR1 ELAVL1 EMC2 EMILIN2 ENO1 ENO2 ENO3 ENOX1 ENTPD3 EPCAM EPHA2 EPHB2 EPRS1 ERAS ERMAP ESD ESYT1 ETF1 EVA1A EZR F11R F5 FABP5 FARSA FARSB FASN FBLN1 FBP1 FBXO40 FDFT1 FDPS FERMT2 FERMT3 FETUB FHL1 FKBP4 FKBP7 FLG2 FLII FLNA FLOT2 FLVCR1 FMO2 FN1 FOLR2 FOXG1 FXR1 G6PD GALK1 GANAB GAPDH GARS1 GC GCN1 GDI1 GDI2 GFUS GGT1 GIPC1 GLIPR2 GLO1 GLRX3 GLTP GLUD2 GNA11 GNA14 GNAI2 GNAI3 GNAS GNB1 GNB2 GNG12 GOLGA7 GOLT1B GPC3 GPC4 GPC6 GPI GPRC5A GPRC5B GPT GRB2 GRM3 GSE1 GSN GSTO1 GSTP1 H1-1 H1-2 H1-4 H1-5 H2AB1 H2AB2 H2AB3 H2AC1 H2AC11 H2AC12 H2AC13 H2AC14 H2AC15 H2AC16 H2AC17 H2AC21 H2AC25 H2AC4 H2AC6 H2AC8 H2AX H2BC10 H2BC11 H2BC12 H2BC13 H2BC14 H2BC17 H2BC18 H2BC21 H2BC26 H2BC3 H2BC4 H2BC5 H2BC6 H2BC7 H2BC8 H2BC9 H3-3A H3-3B H3-5 H3C1 H3C10 H3C11 H3C12 H3C2 H3C3 H3C4 H3C6 H3C7 H3C8 H4C1 H4C11 H4C12 H4C13 H4C14 H4C15 H4C2 H4C3 H4C4 H4C5 H4C6 H4C7 H4C8 H4C9 HABP2 HARS2 HBA1 HBA2 HBB HCLS1 HEBP1 HECW1 HINT1 HK3 HLA-A HLA-B HLA-C HLA-DPA1 HLA-DQB1 HLA-DQB2 HLA-DRA HLA-E HLA-F HLA-G HMGB1 HNRNPA0 HNRNPA1 HNRNPA1L2 HNRNPA2B1 HNRNPC HNRNPCL1 HNRNPD HNRNPDL HNRNPF HNRNPH1 HNRNPH3 HNRNPK HNRNPL HNRNPM HNRNPR HNRNPU HOOK1 HRAS HSP90AA1 HSP90AB1 HSP90B1 HSPA1A HSPA1B HSPA1L HSPA2 HSPA4 HSPA5 HSPA6 HSPA8 HSPA9 HSPB1 HSPD1 HSPG2 HTRA1 HYOU1 IARS1 ICAM1 IDH1 IFI44L IGF2BP1 IGSF8 IKBKG IMPA1 IMPDH2 IPO5 IQGAP1 ISG15 ISOC1 ITGA2 ITGA3 ITGA5 ITGAM ITGAV ITGAX ITGB1 ITGB2 ITGB3 ITGB4 ITIH2 ITIH4 ITPR3 JAM3 JUP KARS1 KIFC3 KPNA1 KPNA2 KPNA6 KPNB1 KPRP KRAS KRT1 KRT10 KRT17 KRT18 KRT19 KRT2 KRT7 KRT8 KRT9 LAMC1 LAMP1 LAP3 LARS1 LCK LCP1 LDHA LDHAL6A LDHAL6B LDHB LDHC LGALS1 LGALS3 LGALS9 LGALS9B LGALS9C LHFPL2 LLGL2 LMNA LMNB1 LOC102724197 LPL LRP1 LSR LY6E LY75 LYZ MACC1 MACROH2A1 MAGOH MAP2K1 MARCKS MARCKSL1 MARS1 MAT2A MCEE MCM2 MCM3 MCM4 MCM5 MCM7 MDH1 MDH2 ME1 MEP1A MGAT1 MINDY2 MIOX MLF2 MMP14 MOB1B MOV10 MSN MTHFD1 MVB12A MVP MX1 MYADM MYADML2 MYH10 MYH4 MYH9 MYL12A MYL12B MYO1B MYO1C MYO1D MYO1F MYO1G MYO6 MYO9A MYOF NACA NACA2 NAGK NAP1L1 NAP1L4 NAPA NBPF1 NBPF11 NBPF12 NBPF15 NCAM1 NCKAP1 NCKAP1L NCSTN NDRG1 NEK11 NEXMIF NHERF1 NIBAN1 NIPSNAP3B NME1 NME1-NME2 NMT1 NPC1 NPEPPS NPM1 NPTN NQO1 NRAS NRP1 NT5E NUCLEOLIN NUDT21 NUDT5 NUP54 NUP85 NUP98 OR8D1 OSTF1 P4HB PAAF1 PABPC1 PABPC4 PABPN1 PACSIN2 PAFAH1B3 PAICS PARP1 PCBP1 PCBP2 PCDHGA7 PCMT1 PCNA PCNT PDCD6 PDCD6IP PDCD7 PDE3B PDIA3 PDIA4 PEBP1 PFKP PFN1 PFN2 PGAM1 PGAM4 PGD PGK1 PGLS PGM3 PHGDH PIN1 PIN4 PKM PKN1 PKN3 PLA2G7 PLCD1 PLCH2 PLD3 PLEC PLG PLP2 PLSCR1 PLSCR2 PLSCR4 PLSCR5 PLTP PLXNB2 PNP PODXL POLR2B POSTN POTEE POTEF POTEI POTEJ PPA1 PPIA PPIB PPP1CA PPP1CC PPP1R26 PPP1R7 PPP2R1A PPP2R2A PPP2R3B PRDX1 PRDX2 PRDX3 PRDX5 PRDX6 PREP PRKDC PRMT1 PRMT7 PRPF19 PRPF8 PRPS1 PSAT1 PSMA1 PSMA2 PSMA3 PSMA5 PSMA6 PSMA7 PSMA8 PSMB1 PSMB3 PSMB4 PSMB5 PSMB6 PSMC1 PSMC3 PSMC4 PSMD11 PSMD14 PSMD2 PSMD3 PSMD5 PSMD6 PSMD7 PSME1 PSME2 PSME3 PTBP1 PTGES3 PTGFRN PTGR1 PTPN6 PTPRC PTPRJ PURA PVR PYCR3 PYGL QARS1 QSOX1 RAB10 RAB11A RAB13 RAB18 RAB1A RAB1B RAB21 RAB25 RAB2B RAB31 RAB35 RAB3D RAB5A RAB5C RAB6C RAB7A RAB8A RAB8B RAC1 RAC2 RAC3 RACK1 RAD21L1 RALA RALB RALY RAN RAP1A RAP1B RAP2B RAP2C RARS1 RASSF3 RASSF8 RBM25 RBM3 RCC2 RCN2 RDX REEP6 RELN RHEB RHOA RHOG RIDA RNH1 RP1 RP2 RPL10A RPL12 RPL13 RPL13A RPL14 RPL17 RPL18 RPL18A RPL19 RPL22 RPL23 RPL23A RPL24 RPL27 RPL28 RPL3 RPL30 RPL31 RPL32 RPL35 RPL35A RPL38 RPL4 RPL5 RPL7A RPL7L1 RPL8 RPLP2 RPN1 RPS10 RPS12 RPS13 RPS14 RPS15 RPS16 RPS17 RPS18 RPS19 RPS2 RPS20 RPS24 RPS25 RPS27 RPS27A RPS4X RPS4Y1 RPS4Y2 RPS5 RPS6 RPS6KA3 RPS7 RPS8 RPS9 RPSA RRAS RRM1 RRM2 RTCA RTCB RTL8C RTN4 RUVBL1 RUVBL2 S100A10 S100A11 S100A4 S100A6 S100A7 S100A7A S100A8 SAA4 SAR1A SBDS SCN5A SCNN1G SCYL2 SDC1 SDC2 SDC4 SDCBP SDCBP2 SEC14L2 SEMA7A SEPTIN2 SEPTIN7 SEPTIN8 SEPTIN9 SERINC5 SERPINA1 SERPINA7 SERPINB1 SERPINB6 SERPINB8 SERPINC1 SERPINE1 SERPINF1 SERPINH1 SETD2 SFN SFPQ SGTA SH2B3 SH3BGRL3 SHMT1 SIGLEC1 SLC12A7 SLC16A1 SLC16A3 SLC1A1 SLC1A5 SLC22A7 SLC25A6 SLC29A1 SLC2A1 SLC2A3 SLC39A14 SLC3A2 SLC44A1 SLC44A2 SLC4A10 SLC4A4 SLC4A7 SLC5A6 SLC7A11 SLK SMIM1 SNAP23 SND1 SNRNP200 SNRPA SNRPD3 SNRPE SNUPN SNX5 SOD1 SPN SPTA1 SRM SRP14 SRP72 SRSF3 SRSF7 SSRP1 ST13 ST14 STAT1 STOM STRAP STRBP STXBP2 STXBP3 SULT1A1 SUMO1 SUMO2 SUMO4 SYNCRIP SYNGR1 SYNGR2 SYPL1 TAGLN2 TATDN1 TBCD TCP1 TEKT1 TEP1 TES TFRC TGM5 THBS1 TIAL1 TIMP2 TIMP3 TKT TLN1 TM4SF1 TMED10 TMED9 TMEM109 TMEM33 TMEM59 TMOD3 TNC TNFAIP3 TNFRSF19 TNFSF14 TNIP1 TNPO1 TNPO3 TOP2A TOP2B TPI1 TPM1 TPM2 TPM3 TPM4 TPSG1 TPT1 TRDMT1 TRIM26 TRPM8 TRPV4 TSG101 TSPAN14 TSPAN6 TSPAN9 TTLL10 TTLL12 TTN TUBA1A TUBA1B TUBA1C TUBA4A TUBA4B TUBB TUBB1 TUBB2A TUBB3 TUBB4A TUBB8 TUBB8B TUBG1 TWF1 TWF2 TXN TXNDC2 TXNDC8 TYMP UBA1 UBA52 UBB UBC UBE2N UBE2V1 UCHL1 UCHL3 UGDH UGP2 UPF1 UPP1 USP14 VAMP5 VAMP8 VARS1 VASP VAT1 VCL VCP VIM VPS26A VPS28 VPS29 VPS35 VRK2 VTN WARS1 WASHC5 WDR1 XPO5 XPOT XRCC5 YBX1 YKT6 YWHAB YWHAE YWHAG YWHAH YWHAQ YWHAZ ZC3HAV1 ZMYM4
Column: mmc5.xlsx-A_Virions_proteome-Unnamed_1

Genes (1026): A2M ABCB10 ABCC4 ABCE1 ACAT2 ACLY ACO1 ACOT7 ACP1 ACSL4 ACTA1 ACTA2 ACTB ACTBL2 ACTG1 ACTG2 ACTN1 ACTR1A ACTR1B ACTR2 ACTR3 ACTR3C ADAMTS14 ADD1 ADK ADSS2 AGFG1 AGT AHCY AHCYL2 AHNAK AHSG AIMP1 AIMP2 AK1 AK2 AKR1B1 AKR1C3 AKR7L ALB ALDH1A1 ALDH1L1 ALDOA ALPI ALPP ANKRD17 ANKRD22 ANO6 ANPEP ANXA1 ANXA11 ANXA13 ANXA2 ANXA3 ANXA4 ANXA5 ANXA6 ANXA7 ANXA8L1 ANXA9 AP1G1 AP1M2 AP2A1 AP2B1 AP2M1 APEX1 APOBEC3C APOBEC3F APOE APRT AQP1 ARCN1 ARF1 ARF3 ARF5 ARF6 ARFRP1 ARHGAP1 ARHGAP18 ARHGDIA ARL3 ARL6IP1 ARPC1B ARPC4 ARPC4-TTLL3 ARPC5 ARPC5L ARRDC1 ASAH1 ASS1 ATP1A1 ATP1B1 ATP1B3 ATP2B1 ATP5F1A ATP5F1B ATP6AP2 ATP6V0A1 ATP6V0D1 ATP6V0E2 ATP6V1B2 ATP6V1E2 ATP6V1G1 BAIAP2L1 BASP1 BCAM BCAP31 BCAT1 BLVRA BLVRB BPNT1 BRI3BP BSG BST1 BTF3 BUB3 BZW1 BZW2 C3 C5orf22 CA2 CAD CAP1 CAPG CAPN1 CAPN2 CAPNS1 CAPZA1 CAPZA2 CAPZB CARNMT1 CAT CAV1 CAV2 CAVIN1 CAVIN3 CBR3 CC2D1B CCDC180 CCNB3 CCT2 CCT3 CCT4 CCT5 CCT6A CCT6B CCT7 CCT8 CD109 CD14 CD151 CD2 CD276 CD36 CD44 CD46 CD47 CD48 CD53 CD55 CD58 CD59 CD63 CD81 CD82 CD84 CD86 CD9 CDC42 CDC50A CDCP1 CDH17 CDK11A CEACAM1 CEMIP2 CERS3 CFL1 CFL2 CHMP2A CHRNG CIB1 CIRBP CKB CLDN1 CLDN14 CLDN3 CLDN4 CLDN6 CLEC12B CLEC1A CLEC7A CLIC4 CLTA CLTB CLTC CMPK1 CNBP CNOT4 CNP COL17A1 COPA COPB1 COPE COPG1 COPS6 COPS7B CORO1A CORO1B COTL1 CPD CPEB3 CPM CPNE1 CPNE3 CRABP2 CRIP2 CRYAB CSN1S1 CSNK1A1L CSPG4 CSRP1 CST3 CSTB CTNNA1 CTPS1 CTSA CTSD CYBB CYRIB CYSTM1 DAD1 DARS1 DAZAP1 DBI DCD DCXR DDB1 DDX17 DDX21 DDX3X DDX3Y DDX5 DERA DHX15 DHX9 DKC1 DMGDH DNAJA1 DNAJB2 DNAJC13 DNAJC5 DNASE1 DNASE1L1 DNASE1L2 DNASE1L3 DPP4 DPYSL2 DPYSL3 DSG1 DSP DSTN DYNC1H1 DYNLL1 DYNLL2 DYNLT1 EEF1A1 EEF1A2 EEF1G EEF2 EFTUD2 EGFR EHD1 EHD2 EHD4 EIF2S1 EIF2S3 EIF3A EIF3B EIF3C EIF3CL EIF3E EIF3L EIF4A1 EIF4A3 EIF4E EIF5A2 EIF5AL1 ELAPOR1 ELAVL1 EMC2 EMILIN2 ENO1 ENO2 ENO3 ENOX1 ENTPD3 EPCAM EPHA2 EPHB2 EPRS1 ERAS ERMAP ESD ESYT1 ETF1 EVA1A EZR F11R F5 FABP5 FARSA FARSB FASN FBLN1 FBP1 FBXO40 FDFT1 FDPS FERMT2 FERMT3 FETUB FHL1 FKBP4 FKBP7 FLG2 FLNA FLOT2 FLVCR1 FMO2 FN1 FOLR2 FOXG1 FXR1 G6PD GALK1 GANAB GAPDH GARS1 GC GCN1 GDI1 GDI2 GIPC1 GLIPR2 GLO1 GLRX3 GLTP GNA11 GNA14 GNAI2 GNAI3 GNAS GNB1 GNB2 GNG12 GOLGA7 GOLT1B GPC3 GPC4 GPC6 GPRC5A GPRC5B GPT GRB2 GRM3 GSE1 GSN GSTO1 GSTP1 H1-1 H1-2 H1-4 H1-5 H2AB1 H2AB2 H2AB3 H2AC1 H2AC11 H2AC12 H2AC13 H2AC14 H2AC15 H2AC16 H2AC17 H2AC21 H2AC4 H2AC6 H2AC8 H2AX H2BC10 H2BC11 H2BC12 H2BC13 H2BC14 H2BC17 H2BC18 H2BC21 H2BC3 H2BC4 H2BC5 H2BC6 H2BC7 H2BC8 H2BC9 H3-3A H3-3B H3-5 H3C1 H3C10 H3C11 H3C12 H3C2 H3C3 H3C4 H3C6 H3C7 H3C8 H4C1 H4C11 H4C12 H4C13 H4C14 H4C15 H4C16 H4C2 H4C3 H4C4 H4C5 H4C6 H4C7 H4C8 H4C9 HABP2 HARS2 HBA1 HBA2 HBB HCLS1 HEBP1 HECW1 HINT1 HK3 HMGB1 HNRNPA0 HNRNPA1 HNRNPA1L2 HNRNPA2B1 HNRNPC HNRNPD HNRNPDL HNRNPF HNRNPH3 HNRNPK HNRNPM HNRNPU HOOK1 HSP90AA1 HSP90AB1 HSP90B1 HSPA2 HSPA4 HSPA5 HSPA6 HSPA8 HSPA9 HSPB1 HSPD1 HSPG2 HTRA1 IARS1 ICAM1 IDH1 IFI44L IGF2BP1 IGSF8 IKBKG IMPA1 IMPDH2 IPO5 IQGAP1 ISG15 ISOC1 ITGA2 ITGA3 ITGA5 ITGAM ITGAV ITGAX ITGB1 ITGB2 ITGB3 ITGB4 ITIH2 ITIH4 ITPR3 JAM3 JUP KARS1 KIFC3 KPNA1 KPNA2 KPNA6 KPNB1 KPRP KRAS KRT1 KRT10 KRT17 KRT18 KRT19 KRT2 KRT7 KRT8 KRT9 LAMC1 LAMP1 LAP3 LARS1 LCK LCP1 LDHAL6A LDHAL6B LDHB LDHC LGALS1 LGALS3 LGALS9 LGALS9B LHFPL2 LLGL2 LMNA LMNB1 LPL LRP1 LSR LY75 LYZ MACC1 MACROH2A1 MAGOH MAP2K1 MARCKS MARCKSL1 MARS1 MAT2A MCEE MCM2 MCM3 MCM4 MCM5 MCM7 MDH1 MDH2 ME1 MEP1A MGAT1 MINDY2 MIOX MLF2 MMP14 MOB1B MOV10 MSN MTHFD1 MVB12A MVP MX1 MYADM MYADML2 MYH10 MYH4 MYH9 MYL12A MYL12B MYO1B MYO1C MYO1D MYO1F MYO1G MYO6 MYO9A MYOF NACA NACA2 NAGK NAP1L1 NAPA NBPF1 NBPF11 NBPF12 NBPF15 NCAM1 NCKAP1 NCKAP1L NCSTN NDRG1 NEK11 NEXMIF NHERF1 NIBAN1 NIPSNAP3B NME1 NME1-NME2 NMT1 NPC1 NPEPPS NPM1 NPTN NQO1 NRAS NRP1 NT5E NUCLEOLIN NUDT21 NUDT5 NUP54 NUP85 NUP98 OR8D1 OSTF1 P4HB PAAF1 PABPC1 PABPC4 PABPN1 PACSIN2 PAFAH1B3 PAICS PARP1 PCBP1 PCBP2 PCDHGA7 PCMT1 PCNA PCNT PDCD6 PDCD6IP PDCD7 PDE3B PDIA3 PDIA4 PEBP1 PFKP PFN1 PFN2 PGAM1 PGAM4 PGD PGK1 PGLS PGM3 PHGDH PIN1 PIN4 PKM PKN1 PKN3 PLA2G7 PLCD1 PLD3 PLEC PLG PLP2 PLSCR1 PLSCR2 PLSCR4 PLSCR5 PLTP PLXNB2 PNP PODXL POLR2B POSTN POTEE POTEF POTEI POTEJ PPA1 PPIA PPIB PPP1CA PPP1CC PPP1R26 PPP1R7 PPP2R1A PPP2R2A PRDX1 PRDX2 PRDX3 PRDX5 PRDX6 PREP PRKDC PRMT1 PRMT7 PRPF19 PRPS1 PSAT1 PSMA1 PSMA2 PSMA3 PSMA5 PSMA6 PSMA7 PSMA8 PSMB4 PSMB5 PSMB6 PSMC1 PSMC3 PSMD11 PSMD14 PSMD2 PSMD3 PSMD5 PSMD6 PSMD7 PSME3 PTBP1 PTGES3 PTGFRN PTGR1 PTPN6 PTPRJ PURA PVR PYGL QARS1 QSOX1 RAB10 RAB11A RAB13 RAB18 RAB1A RAB1B RAB21 RAB25 RAB2B RAB31 RAB35 RAB3D RAB5A RAB5C RAB6C RAB7A RAB8A RAB8B RAC1 RAC2 RAC3 RACK1 RAD21L1 RALA RALB RALY RAN RAP1A RAP1B RAP2B RAP2C RARS1 RASSF3 RASSF8 RBM25 RBM3 RCN2 RDX REEP6 RELN RHEB RHOA RHOG RIDA RP1 RP2 RPL10A RPL12 RPL13 RPL13A RPL14 RPL17 RPL18 RPL18A RPL19 RPL22 RPL23 RPL23A RPL24 RPL27 RPL28 RPL3 RPL30 RPL31 RPL32 RPL35 RPL35A RPL38 RPL4 RPL5 RPL7L1 RPL8 RPLP2 RPN1 RPS10 RPS12 RPS13 RPS14 RPS15 RPS16 RPS19 RPS2 RPS20 RPS24 RPS27 RPS27A RPS4X RPS4Y1 RPS4Y2 RPS5 RPS6 RPS6KA3 RPS7 RPS8 RPSA RRAS RRM1 RRM2 RTCA RTCB RTL8C RTN4 RUVBL2 S100A10 S100A11 S100A4 S100A6 S100A7 S100A7A S100A8 SAA4 SAR1A SBDS SCN5A SCNN1G SCYL2 SDC1 SDC2 SDC4 SDCBP SDCBP2 SEC14L2 SEPTIN2 SEPTIN7 SEPTIN8 SERINC5 SERPINA7 SERPINB1 SERPINB6 SERPINB8 SERPINC1 SERPINE1 SERPINH1 SETD2 SFN SFPQ SGTA SH2B3 SH3BGRL3 SIGLEC1 SLC16A3 SLC1A1 SLC1A5 SLC22A7 SLC25A6 SLC29A1 SLC2A1 SLC2A3 SLC39A14 SLC3A2 SLC44A1 SLC44A2 SLC4A10 SLC4A4 SLC4A7 SLC5A6 SLC7A11 SLK SMIM1 SNAP23 SND1 SNRNP200 SNRPA SNRPD3 SNRPE SNUPN SNX5 SOD1 SPN SPTA1 SRM SRP14 SRP72 SRSF3 SRSF7 SSRP1 ST13 ST14 STAT1 STOM STRAP STRBP STXBP2 STXBP3 SULT1A1 SUMO1 SUMO2 SUMO4 SYNCRIP SYNGR1 SYNGR2 SYPL1 TAGLN2 TATDN1 TCP1 TEKT1 TEP1 TES TFRC TGM5 THBS1 TIAL1 TIMP2 TIMP3 TKT TLN1 TM4SF1 TMED10 TMED9 TMEM109 TMEM33 TMEM59 TMOD3 TNC TNFAIP3 TNFRSF19 TNFSF14 TNIP1 TNPO1 TNPO3 TOP2A TOP2B TPI1 TPM1 TPM2 TPM3 TPM4 TPSG1 TPT1 TRDMT1 TRPM8 TRPV4 TSG101 TSPAN14 TSPAN6 TSPAN9 TTLL10 TTLL12 TTN TUBA1A TUBA1B TUBA1C TUBA4A TUBA4B TUBB1 TUBB2A TUBB3 TUBB4A TUBB8 TUBB8B TUBG1 TWF1 TWF2 TXN TXNDC2 TXNDC8 TYMP UBA1 UBA52 UBB UBC UBE2N UBE2V1 UCHL1 UCHL3 UGDH UGP2 UPF1 UPP1 USP14 VAMP5 VAMP8 VASP VAT1 VCL VCP VIM VPS26A VPS29 VPS35 VRK2 VTN WARS1 WASHC5 WDR1 XPO5 XPOT XRCC5 YBX1 YKT6 YWHAB YWHAG YWHAH YWHAQ YWHAZ ZC3HAV1 ZMYM4
Column: mmc5.xlsx-A_Virions_proteome-ADDITIONAL_GENE_ANNOTATIONS

Paper: PMC7482619 (part 1 of 2)
